Paper: PMC9882621
Gene lists read by software from the paper's tables and supplementary files (Rummagene). Names were converted to human gene symbols, whatever the organism studied; row order is not kept.

Column: media-1.xlsx-Table_4-gene_eqtl
Caption: traits across 274,832 individuals of diverse ancestry across UKB and AoU (Supplementary figure 2, **Supplementary table 1**)
Genes (15): CEP95, DDX5, GLI4, MFN2, MGME1, NDUFV3, PNP, POLG2, POLRMT, PRKAB1, RBM48, RRM1, SERTAD2, SNX5, TFAM
